Paper: PMC10688619 (part 2 of 3)
Gene lists read by software from the paper's tables and supplementary files (Rummagene). Names were converted to human gene symbols, whatever the organism studied; row order is not kept.

Column: pone.0294868.s006.xlsx-REGULATED_GENES-Unnamed_1
Caption: Fig 1B and **S3 Table**  List of the 2,090 genes differentially expressed in HT29 cells infected with SGG UCN34 vs SGM for 24 h.(XLSX)  Click here for additional data file
Genes (1988): A4GALT, AAK1, AARS1, AASS, ABCA12, ABCB10, ABHD11, ABHD15, ABHD6, ABITRAM, ABRAXAS2, ACACA, ACAD11, ACAP2, ACAT2, ACBD3, ACD, ACLY, ACSL1, ACTG1, ACTL10, ACTR5, ACVR1, ADAM11, ADAM17, ADAMTS9, ADCY3, ADGRA2, ADGRA3, ADGRG6, ADISSP, ADM, ADM2, ADM5, ADPRM, ADRA2A, ADSS2, AFF4, AGAP2, AGAP3, AGFG1, AGO3, AGPAT2, AGPAT3, AGPAT5, AGTPBP1, AGTRAP, AHCY, AHDC1, AHI1, AIFM2, AK1, AK4, AKAP1, AKAP12, AKAP17A, AKAP6, AKAP9, AKNA, AKT1, AKT1S1, AKT2, ALDH1B1, ALDH6A1, ALG1, ALG2, ALG3, ALKBH4, ALPK1, AMER1, AMN1, ANAPC2, ANKH, ANKHD1, ANKRD1, ANKRD12, ANKRD16, ANKRD9, ANKS6, ANO7, ANXA1, ANXA3, AP1M1, APBB2, APEX2, APLN, APPBP2, APRT, AQP1, ARAP1, ARAP3, ARCN1, AREG, ARF3, ARF4, ARFGAP3, ARG2, ARHGAP29, ARHGEF19, ARHGEF2, ARHGEF39, ARID3B, ARID5B, ARIH1, ARK2N, ARL10, ARL13B, ARL5B, ARMC6, ARMCX3, ARMCX5, ARRB1, ARRDC3, ARSG, ASAP1, ASB1, ASB13, ASF1B, ASNS, ASPHD1, ASPNAT, ATAD1, ATAD2B, ATAD3B, ATF2, ATF3, ATF5, ATF6, ATG12, ATOSA, ATP11A, ATP11B, ATP2A3, ATP2B1, ATP6V0E2, ATPSCKMT, ATXN1, ATXN2, ATXN3, AXIN2, AZI2, AZIN1, B3GNT5, B3GNT7, B4GALT2, B4GAT1, B9D2, BACE2, BACH1, BAG3, BAHCC1, BAK1, BAX, BAZ2B, BBC3, BBIP1, BBS12, BBS2, BCAS2, BCAT2, BCL10, BCL7C, BCOR, BDNF, BEND3, BEST1, BET1, BHLHA15, BHLHE40, BICC1, BID, BIRC2, BLZF1, BMAL1, BMP4, BNIP1, BNIP2, BOD1L1, BOK, BOLA1, BRAF, BRAP, BRAT1, BRD2, BRD3, BRD3OS, BRF1, BRME1, BRWD3, BTAF1, BTBD10, BTG1, BTN2A1, C18orf21, C1GALT1, C1GALT1C1L, C1QTNF1, C1QTNF6, C1orf159, C1orf216, C1orf35, C1orf54, C1orf74, C21orf58, C2orf72, C5orf22, C9orf72, C9orf85, CA13, CA5B, CACNB3, CAD, CALCOCO2, CALHM2, CALM1, CALM2, CALM3, CAMK2D, CAMK2N2, CAMKK1, CAMKK2, CAMLG, CANX, CAPN1, CAPN5, CAPN7, CAPRIN2, CARF, CARHSP1, CARM1, CARS1, CASKIN2, CAST, CASTOR2, CAVIN1, CBLB, CBX2, CBX4, CBX7, CBX8, CC2D1B, CCAR2, CCDC106, CCDC112, CCDC127, CCDC134, CCDC137, CCDC149, CCDC163, CCDC174, CCDC186, CCDC51, CCDC81, CCDC85B, CCDC86, CCDC91, CCM2, CCN1, CCN2, CCNB1IP1, CCND3, CCNF, CCNI, CCNT1, CCPG1, CCSER2, CD2AP, CD320, CD55, CD81, CD82, CDAN1, CDC25A, CDC37L1, CDC42EP4, CDC73, CDCA4, CDHR3, CDIPT, CDK2AP1, CDK7, CDKL5, CDKN1A, CDKN2B, CDR2, CDV3, CDX2, CEBPB, CEBPG, CEBPZ, CELSR2, CENPB, CENPO, CENPV, CENPX, CEP104, CEP120, CEP164, CEP19, CEP290, CEP57, CEP63, CFAP36, CFL1, CHAF1A, CHD2, CHD4, CHD9, CHERP, CHID1, CHMP1A, CHMP5, CHST12, CHST14, CHTF8, CIAO1, CIRSR, CISD3, CLCN3, CLCN5, CLDN1, CLDN12, CLDND1, CLEC16A, CLHC1, CLIP1, CLIP2, CLIP4, CLK1, CLK3, CLP1, CLPP, CLPTM1, CLUH, CMKLR2, CMTM1, CMTM7, CMTR2, CNDP2, CNIH2, CNNM3, CNOT2, CNOT9, CNP, CNPY4, COA3, COG1, COG3, COG5, COLGALT1, COMMD9, COMT, COPB1, COPG1, COQ10B, COQ8A, CPEB3, CPEB4, CPLANE1, CPNE2, CPTP, CREB1, CREB3L2, CREB5, CREBRF, CRELD1, CRISPLD1, CSGALNACT2, CSK, CSNK1A1, CSNK1G2, CSPG4, CSRNP1, CSRNP2, CSTF2, CSTF2T, CTBP1, CTBS, CTDSP1, CTH, CTXN1, CUL7, CWC22, CWF19L2, CXXC1, CYB561A3, CYB5R3, CYBA, CYBC1, CYLD, CYP1A1, CYP20A1, CYP2U1, DAAM1, DAAM2, DAB2IP, DACT1, DAG1, DAGLA, DAPP1, DBNDD1, DBP, DCAF10, DCLRE1B, DCP1A, DCTN4, DCTPP1, DCUN1D3, DDIT3, DDX11, DDX23, DDX28, DDX50, DDX59, DEDD2, DENND1B, DEPP1, DERL2, DEXI, DFFB, DGCR2, DGCR8, DHCR24, DHCR7, DHRS13, DHX37, DIAPH2, DIDO1, DISP2, DKC1, DLD, DLX1, DLX2, DMGDH, DMTF1, DNAAF10, DNAAF5, DNAH7, DNAJB1, DNAJB11, DNAJB4, DNAJB5, DNAJB6, DNAJB9, DNAJC1, DNAJC12, DNAJC2, DNAJC25, DNAJC3, DNAJC6, DNMT3B, DNPEP, DOK1, DOK4, DOLK, DORIP1, DPH2, DPH6, DPYSL2, DSG2, DTX4, DUS1L, DUS4L, DUSP1, DUSP10, DUSP23, DUSP5, DUSP7, DUSP8, DYM, DYNC1LI2, DYNC2H1, DYNC2LI1, DYRK3, E2F1, E2F7, E2F8, EAF1, EAF2, EBP, ECD, ECPAS, EDEM1, EDRF1, EEFSEC, EFEMP1, EFHD2, EFNA3, EFNA4, EFTUD2, EI24, EIF1, EIF1B, EIF2A, EIF2AK3, EIF2S2, EIF2S3, EIF3B, EIF3H, EIF3M, EIF4A2, EIF4EBP2, EIF4G3, EIF5A, ELAC2, ELF1, ELL2, ELOF1, ELP2, EMC2, EMILIN1, EMILIN2, EMP2, ENC1, ENGASE, ENHO, ENTPD6, ENTPD7, ENTREP3, EPB41L5, EPC1, EPHA2, EPHA5, EPHB2, EPRS1, EPS15, ERBB2, ERBIN, ERCC2, ERCC3, ERCC6L, ERICH2, ERLEC1, ERMAP, ERN1, ERO1B, ERP44, ERRFI1, ERVMER34-1, ESCO1, ESF1, ESPL1, ETS1, ETS2, ETV5, EVI5L, EXOSC4, EXOSC6, F12, F2R, FAAP20, FADD, FADS1, FAIM, FAM114A2, FAM149B1, FAM171A2, FAM177A1, FAM220A, FAM228B, FAM53B, FAM78A, FAM89B, FAM91A1, FASN, FBXL16, FBXL19, FBXO11, FBXO16, FBXO28, FBXO42, FBXO5, FBXO9, FEM1B, FEM1C, FEN1, FER, FERMT2, FGD4, FGF2, FGFBP1, FGFR1OP2, FGFR3, FHIP2A, FHL2, FHOD1, FICD, FILIP1L, FJX1, FKBP14, FKBPL, FLOT2, FLVCR2, FN3KRP, FNDC3A, FNDC3B, FNIP1, FNTA, FRA10AC1, FRAT1, FRAT2, FUOM, FUT4, FXR1, FZD1, FZD4, GABARAPL1, GABPB1, GADD45A, GADD45B, GAREM1, GAREM2, GARRE1, GAS2L1, GATA2, GATA3, GCC2, GCLC, GDAP2, GDF11, GDPD5, GEMIN4, GEMIN7, GFPT1, GGA2, GHDC, GHITM, GINS1, GINS3, GLIS3, GLUL, GMPPB, GMPR, GNA11, GNA13, GNAI2, GOLGA1, GOLGA2, GOLGA4, GOLGA5, GOLGA6L9, GOLGB1, GOLPH3L, GON4L, GORAB, GOSR1, GOSR2, GOT1, GPAT3, GPAT4, GPATCH2, GPBP1L1, GPCPD1, GPI, GPR153, GPR161, GPR21, GPR39, GPRC5B, GPRIN1, GRAMD4, GRB10, GRWD1, GSDME, GTF2H1, GTF3C2, GTF3C3, GTF3C5, GTPBP10, GTPBP2, GTPBP3, GULP1, GYG2, GYPC, GYS1, GZF1, H2AX, HABP4, HADHB, HAPLN3, HAPSTR1, HBEGF, HBP1, HCFC1, HCFC2, HDAC4, HDAC9, HDDC3, HDHD5, HECTD1, HENMT1, HERPUD1, HES6, HEY1, HGH1, HIF1A, HILPDA, HINT3, HIVEP2, HKDC1, HMBOX1, HMGB3, HMOX2, HNRNPAB, HNRNPH3, HNRNPUL1, HOXA10, HOXA13, HOXB5, HOXB6, HOXB7, HOXB8, HOXD13, HOXD9, HPDL, HPS6, HRAS, HRH1, HSD3B7, HSP90B1, HSPA13, HSPA5, HSPA9, HSPB8, HSPBAP1, HTRA1, HTRA2, HUS1, HYAL2, HYCC2, HYOU1, IBTK, ICAM3, ICMT, IER3, IFRD2, IFT88, IGBP1, IGFBP4, IGFBP7, IGSF8, IKBKE, IL17D, IL17RA, IL1A, IL1RAP, IL20RB, IL6R, IL6ST, IMMP2L, IMP3, IMPDH1, INCENP, ING3, ING5, INO80, INO80E, INSIG1, INTS5, INTS6, INTS7, INTS9, IPO7, IQCB1, IQCC, IQSEC1, IRF2BPL, IRF3, IRS1, IRS2, ISCU, ISL2, ISYNA1, ITCH, ITGB1BP1, ITM2C, ITPKB, ITPKC, JADE2, JAG1, JAK1, JMJD1C, JMJD6, JMY, JRK, JUND, KANK2, KANSL1L, KAT2A, KAT6B, KAZALD1, KBTBD2, KCMF1, KCNC4, KCTD14, KCTD7, KCTD9, KDM2B, KDM3A, KDM6B, KDM7A, KHK, KIAA0513, KIAA0930, KIAA2013, KIDINS220, KIF16B, KIF18B, KIF1C, KIF3C, KIF5B, KIFC1, KLF2, KLF4, KLF6, KLHDC10, KLHDC3, KLHDC7B, KLHL12, KLHL2, KLHL28, KLHL29, KPNA4, KPNA5, KRI1, KRT17, KRT80, KTN1, KYAT3, L1CAM, L3MBTL2, LAGE3, LAMB3, LAMP3, LARGE2, LARP1B, LARP6, LASP1, LBR, LCMT2, LDB1, LDLRAP1, LEPR, LETMD1, LFNG, LGR5, LHFPL2, LHX4, LIMK1, LIMS2, LIPG, LIPT1, LLGL1, LMAN1, LMNB1, LNX2, LOC102724159, LONP1, LOXL1, LPCAT1, LPCAT4, LPIN2, LPIN3, LRATD1, LRFN3, LRFN4, LRP8, LRPPRC, LRRC14, LRRC2, LRRC20, LRRC31, LRRC45, LRRC47, LRRC49, LRRC61, LRRC8E, LRRFIP1, LRRFIP2, LSM4, LSS, LURAP1L, LY6E, LY6G5C, LYN, LYPD6, LYPLA2, LYSMD3, LYST, LZTFL1, LZTS2, MACROH2A2, MAEA, MAFF, MAFG, MAGT1, MAMLD1, MAMSTR, MANEAL, MANF, MAP1LC3B, MAP1LC3B2, MAP2, MAP3K2, MAP3K6, MAP4K3, MAPK12, MAPK6, MAPK8, MAPRE3, MARCHF5, MARCHF9, MARCKSL1, MARF1, MARK3, MARVELD1, MAT2A, MAZ, MBD3, MBD5, MBNL2, MBOAT7, MCAM, MCAT, MCCC1, MCL1, MCM2, MCM3, MCM5, MCM7, MCPH1, MCRIP2, MCTP1, MCU, ME2, MED24, MED25, MEF2A, MEF2D, MEIS1, MEN1, METRN, METTL13, MEX3D, MFSD12, MGAT3, MIA2, MIA3, MICAL2, MIGA2, MIOS, MIS12, MLLT3, MLLT6, MLYCD, MMADHC, MMP15, MMUT, MOCOS, MOCS3, MON1A, MON2, MORC3, MOSPD2, MPP2, MRM1, MRM2, MRPL4, MRPS10, MRPS12, MRPS26, MRPS34, MRTO4, MSANTD3, MSRB1, MT1A, MT2A, MTA2, MTCH1, MTCL2, MTF1, MTFMT, MTFR1, MTHFD1L, MTHFD2, MTIF2, MTMR2, MTMR6, MTO1, MTURN, MVK, MXD1, MXD4, MYBBP1A, MYD88, MYORG, NAA40, NACC1, NACC2, NAGPA, NAGS, NALF1, NAMPT, NAPG, NARF, NARS1, NBN, NBR1, NCK1, NCLN, NCOA3, NCOA5, NCOA7, NCS1, NDEL1, NDRG1, NDRG2, NDST1, NDUFAF8, NECAP1, NECTIN1, NEDD4, NEK10, NEK7, NES, NEURL3, NFAT5, NFATC2IP, NFE2L2, NFIC, NFIL3, NFKBIL1, NFX1, NFXL1, NFYA, NGFR, NGLY1, NHERF1, NHERF2, NHLRC1, NHP2, NIBAN1, NICOL1, NIPBL, NKAP, NLGN2, NLRX1, NMB, NMD3, NME4, NMRAL1, NMRK1, NNMT, NOCT, NOL6, NOP56, NOTCH1, NPFFR1, NR1D2, NR2F1, NR2F2, NR2F6, NRBF2, NRGN, NRSN2, NSDHL, NSG1, NSMF, NSRP1, NT5C2, NT5C3A, NT5C3B, NT5DC2, NT5DC3, NTN4, NUCB2, NUDT19, NUDT22, NUDT8, NUP58, NUP62, NUS1, NVL, NYNRIN, ODR4, OGFOD3, OGFR, OLFML2A, OPTN, ORMDL3, OSBP, OSBPL1A, OSCAR, OSER1, OSGIN1, OSGIN2, OSR2, OSTM1, OTUD1, OTUD7B, OXLD1, P2RY11, P3H4, PABIR1, PACSIN3, PANK4, PAQR4, PARD6A, PARP1, PATZ1, PAWR, PAXX, PCBD1, PCCA, PCDHGA4, PCDHGC3, PCGF1, PCLO, PCM1, PCNA, PCNX2, PDE4B, PDK1, PDK2, PDP1, PDXK, PEAR1, PECR, PELI3, PELO, PER1, PFAS, PFDN2, PFKFB2, PFN1, PGAM1, PGAM5, PGGT1B, PGM3, PGP, PHACTR4, PHAF1, PHB1, PHETA1, PHETA2, PHF13, PHF20L1, PHGDH, PHLDA1, PHLDA3, PHRF1, PICALM, PIGA, PIGM, PIGW, PIK3C2A, PIK3CA, PIK3R1, PIP4K2B, PIP4P2, PIP5K1B, PIP5K1C, PISD, PITX1, PJA2, PKDCC, PKM, PLAA, PLAGL2, PLAT, PLCG1, PLD1, PLEKHG1, PLEKHH2, PLEKHJ1, PLIN3, PLK3, PLPP5, PLRG1, PLXNA1, PLXNB1, PMAIP1, PMPCA, PMS2, PNKD, PNPLA8, PNRC1, PODXL2, POFUT3, POLA2, POLB, POLD1, POLD2, POLE, POLR1A, POLR1C, POLR1G, POLR2B, POLR2E, POLR2F, POLR2L, POLR3C, POLR3D, POLR3F, POLR3H, POMGNT2, POP1, PPFIA1, PPFIBP1, PPIF, PPIL2, PPIL4, PPM1B, PPM1F, PPM1K, PPP1CA, PPP1R12A, PPP1R14B, PPP1R15A, PPP1R15B, PPP1R16A, PPP1R21, PPP1R3B, PPP1R9B, PPP2CB, PPP2R2A, PPP3CC, PPP4R3B, PPP5C, PPT2, PRADC1, PRDM4, PRDX2, PREB, PRELID1, PRELID3B, PREPL, PRKAB2, PRKAG2, PRKAR1B, PRMT2IP, PRMT7, PROSER2, PRPF18, PRPF19, PRPF31, PRPF40A, PRPH, PRR12, PRR19, PRR5, PRRC1, PRSS1, PRSS35, PRXL2B, PSMG4, PSRC1, PTBP1, PTDSS1, PTDSS2, PTEN, PTGER4, PTMS, PTPA, PTPDC1, PTPN14, PTPN2, PTPN21, PTPRH, PTPRM, PUSL1, PVR, PWWP2A, PXDC1, PYCR3, PYGO2, PYROXD1, QTMAN, R3HDM2, RAB11FIP2, RAB11FIP3, RAB15, RAB1B, RAB22A, RAB2B, RAB30, RAB33B, RAB3A, RAB3GAP1, RAB3GAP2, RAB5A, RAB9A, RABGAP1, RABGGTB, RAD23B, RALGAPA1, RALGDS, RALY, RANBP9, RANGAP1, RAPH1, RASGRP3, RASL10B, RASL11A, RASSF5, RAVER1, RB1CC1, RBM14, RBM18, RBM26, RBM38, RBM4B, RBM7, RCAN1, RCC1, RCC1L, RECQL5, REEP6, RESF1, RETREG1, REXO4, RFC1, RFWD3, RGCC, RGS12, RGS14, RGS16, RGS19, RGS3, RHBDD1, RHOB, RHOBTB2, RHOF, RHOT2, RIBC2, RIC8A, RILPL2, RIMBP3, RIOK2, RIOK3, RIOX1, RIPK2, RIT1, RITA1, RLF, RLIM, RMC1, RMND1, RMP64, RNASEH2C, RND1, RND3, RNF11, RNF14, RNF146, RNF19A, RNF19B, RNF214, RNF26, RNF41, RNF6, RP9, RPA1, RPF2, RPP25, RPS4Y1, RPS6KA4, RPS6KA5, RPS6KB2, RPTOR, RPUSD1, RPUSD2, RRAGC, RRN3, RRP1B, RRP7A, RRS1, RSF1, RSL1D1, RSPH3, RSRC2, RSRP1, RTCA, RTKN, RTL10, RTL6, RTN4RL2, RUSC1, RUSC2, RWDD2A, RXRA, RYBP, S1PR2, SAC3D1, SAFB2, SAMD1, SAMD10, SAMD14, SAMD4A, SAMD8, SAMHD1, SARNP, SAT1, SBDS, SBK1, SCAMP4, SCAMP5, SCAPER, SCARB1, SCD, SCFD1, SCN5A, SCRN2, SCYL2, SDC1, SDC3, SDCBP, SDE2, SDF2L1, SEC23A, SEC23B, SEC24A, SEC24D, SEC31A, SEC63, SECISBP2, SEL1L, SELENOK, SELENOS, SEMA3C, SEMA4C, SEMA7A, SENP6, SENP7, SEPHS2, SERINC1, SERINC3, SERP1, SERPINB8, SERPINI1, SERTAD1, SERTAD2, SERTAD3, SERTAD4, SESN2, SETD4, SETX, SGMS2, SGTB, SH2B1, SH2B2, SH2D4A, SH3BP1, SH3GLB1, SH3RF1, SH3TC1, SHOC2, SIAH1, SIGMAR1, SIRPA, SIRT1, SIRT3, SIVA1, SIX5, SKAP2, SKIC3, SKIL, SKP2, SLAIN2, SLC10A7, SLC12A9, SLC16A13, SLC16A2, SLC19A1, SLC22A15, SLC25A1, SLC25A10, SLC25A16, SLC25A19, SLC25A22, SLC25A23, SLC25A25, SLC25A29, SLC25A36, SLC25A39, SLC27A4, SLC29A1, SLC2A6, SLC2A8, SLC30A7, SLC31A1, SLC33A1, SLC35A4, SLC35B1, SLC35B2, SLC35B4, SLC35C1, SLC35E2B, SLC35E4, SLC35G2, SLC35H1, SLC38A2, SLC38A5, SLC38A7, SLC39A3, SLC39A4, SLC3A2, SLC40A1, SLC45A3, SLC46A1, SLC49A3, SLC4A1AP, SLC4A7, SLC5A6, SLC61A1, SLC66A2, SLC68A1, SLC7A6, SLC9A1, SLC9D1, SLFN5, SLIT1, SLITRK6, SLK, SLMAP, SLU7, SMAD2, SMAP1, SMARCD1, SMCHD1, SMIM13, SMOX, SMPD2, SMPD4, SMTN, SMURF2, SMYD5, SNAPC3, SNAPC4, SNN, SNRK, SNRNP25, SNRNP35, SNTB1, SNX16, SNX18, SNX21, SNX24, SNX33, SNX9, SOAT1, SOCS7, SOS2, SOWAHD, SOX12, SP100, SP5, SPAG16, SPAG9, SPATA33, SPC24, SPG11, SPG7, SPHK1, SPIRE1, SPOCD1, SPOUT1, SPR, SPRY1, SPRY3, SPTBN1, SPTY2D1, SPX, SQLE, SQSTM1, SREBF1, SRF, SRM, SRP19, SRP68, SRP72, SRSF2, SSH3, SSR1, SSR3, ST3GAL2, STAG2, STAM, STAM2, STARD7, STK11, STK17A, STK3, STK32C, STK38L, STK39, STK40, STMN3, STRN, STRN3, STUB1, STX10, STX5, STX7, SUFU, SUMF1, SUMO3, SUOX, SUPT20H, SUPT3H, SUPT7L, SUSD5, SUV39H1, SWT1, SYDE1, SYF2, SYNE1, SYNE3, SYNGR2, SYVN1, TAB1, TAB3, TACC3, TAF1A, TAF1D, TAF2, TANGO6, TAPT1, TARBP2, TARS1, TATDN2, TATDN3, TAX1BP1, TBC1D15, TBC1D23, TBC1D24, TBC1D5, TBL1X, TBL3, TCAIM, TCEA1, TCF12, TCF19, TCF21, TCF7, TCP11L2, TCTN2, TEDC2, TELO2, TENT2, TENT5C, TEP1, TERF2IP, TES, TEX261, TEX264, TFAP4, TFDP1, TFG, TG, TGDS, TGFBR2, TGFBRAP1, TGIF2, TGM1, TGM2, TGS1, THAP1, THAP11, THAP2, THAP5, THAP6, THEM6, THG1L, THOP1, THRA, TIAL1, TICRR, TIGD5, TIMM21, TIMM22, TIMM23B, TIMM9, TIPARP, TIPE3, TIPRL, TJP1, TLCD1, TLCD2, TLCD3A, TLCD5, TLE5, TM7SF2, TMCC1, TMED5, TMED7, TMEM102, TMEM106A, TMEM109, TMEM115, TMEM120B, TMEM129, TMEM132B, TMEM134, TMEM140, TMEM167B, TMEM169, TMEM177, TMEM185A, TMEM201, TMEM203, TMEM223, TMEM232, TMEM250, TMEM263, TMEM38A, TMEM39A, TMEM41B, TMEM65, TMEM87A, TMF1, TNFRSF10B, TNKS, TNKS2, TNPO1, TOM1L1, TOMM40, TOMM40L, TOMM70, TOP1, TOR2A, TOR3A, TP73, TPI1, TPP2, TRABD2A, TRAF2, TRAF3, TRAK2, TRAM1, TRAPPC1, TRAPPC11, TRAPPC2B, TRAPPC2L, TRAPPC6B, TREX2, TRIB2, TRIB3, TRIM16, TRIM23, TRIM28, TRIM3, TRIM32, TRIM36, TRIM38, TRIM4, TRIM47, TRIM5, TRIM65, TRIP11, TRMT11, TRMU, TRPV6, TRUB2, TSC22D2, TSEN54, TSHZ1, TSLP, TSPAN17, TSPAN4, TSPYL2, TSR3, TTC39B, TTLL12, TTYH3, TUBA1B, TUBA4A, TUBB, TUBE1, TUBG1, TUFT1, TULP3, TUSC2, TVP23B, TVP23C, TWF2, TWNK, TXNL4B, TYSND1, TYW5, U2AF2, UACA, UBA6, UBAC1, UBE2B, UBE2G2, UBE2J1, UBL4A, UBQLN1, UBQLN4, UBR1, UBTF, UBXN4, UCK2, UFL1, UFM1, UGDH, UGP2, UHRF1, UHRF2, ULBP1, ULK3, UMPS, UNC5B, UNG, UPF1, UPP1, UQCC3, URB1, URB2, USO1, USP14, USP15, USP16, USP25, USP27X, USP3, USP42, USP47, USP5, USP53, USP54, USP8, USPL1, UTP14C, VAMP2, VANGL1, VAPA, VASH1, VAT1L, VEGFA, VEZT, VOPP1, VPS26A, VPS37A, VPS37D, VPS8, VRK2, VSNL1, VWA1, WAC, WARS1, WARS2, WASHC4, WDR19, WDR46, WDR47, WDR48, WDR5, WDR6, WDR81, WDSUB1, WHAMM, WHR1, WIPI1, WNT10B, WRAP53, WRNIP1, WSB1, WWTR1, XBP1, XKR8, XKRX, XPOT, XRN1, XYLT2, YAF2, YES1, YIPF4, YIPF5, YIPF6, YJU2B, YME1L1, YPEL5, YTHDF3, YWHAH, ZBED1, ZBTB10, ZBTB12, ZBTB14, ZBTB2, ZBTB20, ZBTB21, ZBTB35, ZBTB41, ZBTB42, ZBTB43, ZBTB45, ZBTB47, ZC3H18, ZC3H4, ZC3H7A, ZC3H7B, ZC3HAV1, ZCCHC7, ZDHHC12, ZDHHC16, ZDHHC17, ZDHHC3, ZFAND1, ZFAND2A, ZFAND3, ZFAND5, ZFP36, ZFP36L2, ZFP64, ZFP69B, ZFTA, ZKSCAN4, ZMYM3, ZMYM5, ZMYM6, ZMYND19, ZNF165, ZNF174, ZNF180, ZNF184, ZNF222, ZNF232, ZNF25, ZNF250, ZNF274, ZNF277, ZNF280C, ZNF292, ZNF324B, ZNF333, ZNF362, ZNF367, ZNF385A, ZNF433, ZNF438, ZNF441, ZNF442, ZNF449, ZNF451, ZNF48, ZNF488, ZNF530, ZNF540, ZNF544, ZNF551, ZNF552, ZNF555, ZNF562, ZNF609, ZNF611, ZNF618, ZNF629, ZNF641, ZNF654, ZNF668, ZNF674, ZNF689, ZNF697, ZNF699, ZNF70, ZNF703, ZNF75D, ZNF77, ZNF791, ZNF792, ZNF793, ZNF805, ZNF814, ZNF83, ZNF841, ZNF844, ZNG1B, ZNG1F, ZNRF1, ZNRF3, ZRANB1, ZRSR2, ZSCAN26, ZSWIM6, ZXDA, ZZZ3

Column: pone.0294868.s007.xlsx-REGULATED_GENES-Supplemental_Table_S4_Transcriptome_List_of_41_genes_differentially_expressed_in_HT29_and_in_FHC_cells_infected_with_SGG_UCN34_vs_SGM_during_24_h; pone.0294868.s007.xlsx-REGULATED_GENES-Unnamed_1
Caption: Fig 1C and **S4 Table**  List of the 41 genes differentially expressed in both HT29 and in FHC cells upon infection with SGG UCN34.(XLSX)  Click here for additional data file
Genes (41): BRF1, CASKIN2, CCDC86, CHERP, CLK1, CSK, CXXC1, DHX37, DUS1L, FADD, FBXL19, HCFC1, INTS5, KLF2, LIPG, MAT2A, MOCS3, MON1A, NCOA5, PHRF1, PISD, PLAGL2, POLB, PRMT2IP, RAVER1, RPTOR, RPUSD1, RRS1, SAFB2, SLC25A29, SLC35C1, SLC38A7, SMTN, SNAPC4, SPRY1, TMEM250, URB2, WDR81, ZBTB45, ZNF48, ZNF668

Column: pone.0294868.s009.xlsx-PATHWAY_ANALYSIS_REACTOME-Unnamed_2
Caption: List of the 88 up- and down-regulated pathways found using Reactome pathway analysis in HT29 cells upon SGG infection.(XLSX)  Click here for additional data file
Genes (928): AARS1, AASS, ABHD6, ACACA, ACAT2, ACD, ACLY, ACSL1, ACTG1, ACTR5, ADAM17, ADAMTS9, ADCY3, ADM, ADM2, ADRA2A, ADSS2, AGAP2, AGO3, AGPAT2, AGPAT3, AGPAT5, AHCY, AHI1, AK1, AK4, AKAP1, AKAP9, AKT1, AKT1S1, AKT2, ALDH6A1, ALG1, ALG2, ALG3, AMER1, ANAPC2, ANKH, ANKRD1, ANO7, ANXA1, AP1M1, APLN, APRT, AQP1, ARAP1, ARAP3, ARCN1, AREG, ARF3, ARF4, ARFGAP3, ARG2, ARHGAP29, ARHGEF19, ARHGEF2, ARID5B, ARIH1, ARRB1, ARSG, ASAP1, ASB1, ASB13, ASNS, ATF2, ATF3, ATF6, ATG12, ATP11A, ATP11B, ATP2A3, ATP2B1, ATP6V0E2, AXIN2, B3GNT5, B3GNT7, B4GALT2, B4GAT1, B9D2, BAG3, BAK1, BAX, BBC3, BBIP1, BBS12, BBS2, BCAS2, BCAT2, BCL10, BEST1, BET1, BHLHE40, BID, BIRC2, BLZF1, BMAL1, BMP4, BNIP2, BRAF, BRAP, BRF1, C1GALT1, CA13, CA5B, CACNB3, CAD, CALM1, CALM2, CALM3, CAMK2D, CAMKK1, CANX, CAPN1, CAPN5, CAPN7, CARM1, CARS1, CAST, CAVIN1, CBLB, CBX2, CBX4, CBX8, CCAR2, CCN2, CCND3, CCNF, CCNT1, CD2AP, CD320, CD55, CDC25A, CDC37L1, CDC73, CDK7, CDKN1A, CDKN2B, CEBPB, CENPO, CENPX, CEP164, CEP290, CEP57, CEP63, CFL1, CHD4, CHD9, CHERP, CHID1, CHMP5, CHST12, CHST14, CIAO1, CLCN3, CLCN5, CLDN1, CLDN12, CLIP1, CLP1, CNDP2, CNIH2, CNOT2, CNOT9, COG1, COG3, COG5, COMT, COPB1, COPG1, CPTP, CREB1, CSGALNACT2, CSK, CSNK1A1, CSNK1G2, CSPG4, CSTF2, CTBP1, CTH, CUL7, CWC22, CXXC1, CYBA, CYLD, CYP1A1, CYP2U1, DAAM1, DAB2IP, DACT1, DAG1, DAGLA, DAPP1, DBP, DCLRE1B, DCP1A, DCTN4, DCTPP1, DDIT3, DDX11, DDX23, DERL2, DGCR8, DHCR24, DHCR7, DIAPH2, DIDO1, DISP2, DKC1, DLD, DNAJB1, DNAJB11, DNAJB6, DNAJB9, DNAJC2, DNAJC3, DNAJC6, DNMT3B, DOLK, DPH2, DPH6, DPYSL2, DSG2, DTX4, DUSP1, DUSP10, DUSP5, DUSP7, DUSP8, DYNC1LI2, DYNC2H1, DYNC2LI1, E2F1, EBP, EDEM1, EEFSEC, EFEMP1, EFNA3, EFNA4, EFTUD2, EIF2AK3, EIF2S2, EIF2S3, EIF3B, EIF3H, EIF3M, EIF4A2, EIF4G3, ELAC2, ELP2, EMILIN1, EMILIN2, ENGASE, EPC1, EPHA2, EPHA5, EPHB2, EPRS1, EPS15, ERBB2, ERBIN, ERCC2, ERCC3, ERCC6L, ERLEC1, ERN1, ERO1B, ESCO1, ESPL1, ETS1, ETS2, EXOSC4, EXOSC6, F2R, FAAP20, FADD, FADS1, FASN, FBXL16, FBXL19, FBXO5, FBXO9, FEN1, FER, FERMT2, FGD4, FGF2, FGFBP1, FGFR1OP2, FGFR3, FHL2, FKBP14, FN3KRP, FNTA, FRAT1, FRAT2, FUOM, FZD1, FZD4, GABARAPL1, GABPB1, GATA2, GATA3, GCLC, GEMIN4, GEMIN7, GFPT1, GGA2, GINS1, GINS3, GLUL, GMPR, GNA11, GNA13, GNAI2, GOLGA2, GOLGB1, GOSR1, GOSR2, GOT1, GPAT3, GPAT4, GPI, GPR161, GRB10, GTF2H1, GTF3C2, GTF3C3, GTF3C5, GTPBP2, GTPBP3, GYG2, GYS1, H2AX, HABP4, HBEGF, HCFC1, HDAC4, HDAC9, HECTD1, HENMT1, HERPUD1, HEY1, HIF1A, HMOX2, HNRNPUL1, HRAS, HRH1, HSD3B7, HSP90B1, HSPA13, HSPA5, HSPA9, HSPB8, HTRA1, HUS1, HYAL2, HYOU1, ICAM3, ICMT, IFT88, IGFBP7, IKBKE, IL1A, IL1RAP, IL6R, IL6ST, IMPDH1, INCENP, ING3, ING5, INO80, INO80E, INSIG1, IQCB1, IRF3, IRS1, IRS2, ITCH, ITPKB, ITPKC, JADE2, JAG1, JAK1, JMJD1C, JMJD6, KAT2A, KAT6B, KCTD7, KDM2B, KDM3A, KDM6B, KDM7A, KIDINS220, KIF16B, KIF18B, KIF1C, KIF3C, KIF5B, KIFC1, KLF4, KLHDC3, KLHL12, KLHL2, KPNA4, KPNA5, KTN1, L1CAM, LAGE3, LAMB3, LARGE2, LBR, LCMT2, LEPR, LFNG, LGR5, LHFPL2, LIMK1, LIMS2, LIPT1, LMAN1, LMNB1, LPCAT1, LPCAT4, LPIN2, LPIN3, LRP8, LRPPRC, LRRFIP1, LSM4, LSS, LYN, LZTFL1, MAFF, MAFG, MAGT1, MAMLD1, MANF, MAP1LC3B, MAPK12, MAPK6, MAPK8, MARK3, MAT2A, MBD3, MCCC1, MCM2, MCM3, MCM5, MCM7, MCPH1, MED24, MED25, MEF2A, MEF2D, MEIS1, MEN1, MIA2, MIA3, MIS12, MLYCD, MMADHC, MMP15, MMUT, MOCOS, MOCS3, MRPL4, MRPS10, MRPS12, MRPS26, MRPS34, MT1A, MT2A, MTA2, MTF1, MTFMT, MTHFD1L, MTHFD2, MTIF2, MTMR2, MTMR6, MTO1, MVK, MYBBP1A, MYD88, NAGS, NAMPT, NAPG, NARS1, NBN, NCK1, NCOA3, NDEL1, NDST1, NECAP1, NECTIN1, NEDD4, NEK7, NFIC, NFYA, NGFR, NGLY1, NHLRC1, NHP2, NIPBL, NLRX1, NMB, NME4, NMRAL1, NNMT, NOCT, NOP56, NOTCH1, NPFFR1, NR1D2, NR2F1, NR2F2, NR2F6, NRBF2, NSDHL, NT5C3A, NT5C3B, NTN4, NUP58, NUP62, NUS1, OPTN, ORMDL3, OSBP, OSBPL1A, OSCAR, OSTM1, OTUD7B, P2RY11, PANK4, PARD6A, PARP1, PCCA, PCM1, PCNA, PDE4B, PDK1, PDK2, PDP1, PECR, PELI3, PER1, PFAS, PFDN2, PFKFB2, PFN1, PGAM1, PGM3, PHB1, PICALM, PIGA, PIGM, PIGW, PIK3C2A, PIK3CA, PIK3R1, PIP4K2B, PIP5K1B, PIP5K1C, PISD, PJA2, PKM, PLAT, PLCG1, PLD1, PLPP5, PLRG1, PLXNA1, PLXNB1, PMAIP1, PMPCA, PNPLA8, POLA2, POLB, POLD1, POLD2, POLE, POLR1A, POLR1C, POLR1G, POLR2B, POLR2E, POLR2F, POLR2L, POLR3C, POLR3D, POLR3F, POLR3H, POP1, PPFIA1, PPIL2, PPM1B, PPM1K, PPP1CA, PPP1R12A, PPP1R15A, PPP2CB, PPP2R2A, PPP3CC, PPP5C, PPT2, PRDM4, PRDX2, PREB, PRKAB2, PRKAG2, PRKAR1B, PRMT7, PRPF19, PRPF31, PRPF40A, PRR5, PRSS1, PTBP1, PTDSS1, PTDSS2, PTEN, PTGER4, PTPN2, PVR, PYCR3, PYGO2, RAB11FIP2, RAB11FIP3, RAB1B, RAB3A, RAB5A, RAD23B, RALGDS, RANBP9, RANGAP1, RASGRP3, RB1CC1, RCC1, RFC1, RGS12, RGS14, RGS16, RGS19, RGS3, RHOB, RHOBTB2, RHOF, RHOT2, RIPK2, RIT1, RLIM, RND1, RNF14, RNF146, RNF19A, RNF19B, RNF41, RNF6, RPA1, RPP25, RPS4Y1, RPS6KA4, RPS6KA5, RPS6KB2, RPTOR, RRAGC, RRN3, RSF1, RTKN, RXRA, S1PR2, SAMHD1, SARNP, SAT1, SCD, SCFD1, SCN5A, SDC1, SDC3, SDCBP, SEC23A, SEC24A, SEC24D, SEC31A, SEC63, SECISBP2, SEL1L, SEMA7A, SERP1, SERPINB8, SESN2, SGMS2, SH2B1, SH2B2, SH3RF1, SIAH1, SIRPA, SIRT1, SIRT3, SKAP2, SKIL, SKP2, SLC19A1, SLC25A1, SLC25A10, SLC25A16, SLC2A6, SLC2A8, SLC30A7, SLC31A1, SLC33A1, SLC35B2, SLC35B4, SLC35C1, SLC38A2, SLC38A5, SLC39A3, SLC39A4, SLC3A2, SLC40A1, SLC46A1, SLC5A6, SLC7A6, SLC9A1, SLIT1, SLU7, SMAD2, SMARCD1, SMOX, SMPD2, SMPD4, SMURF2, SNAPC3, SNAPC4, SNRNP25, SNRNP35, SNX9, SOS2, SP100, SPAG9, SPC24, SPHK1, SPR, SPRY1, SPTBN1, SQLE, SQSTM1, SREBF1, SRF, SRP19, SRP68, SRP72, SRSF2, SSR1, SSR3, ST3GAL2, STAG2, STAM, STAM2, STK11, STK3, STUB1, STX5, SUFU, SUMF1, SUMO3, SUOX, SUPT20H, SUPT3H, SUPT7L, SUV39H1, SYDE1, SYF2, SYNE1, SYVN1, TAB1, TAB3, TAF1A, TAF1D, TAF2, TARBP2, TARS1, TATDN2, TAX1BP1, TBL1X, TCEA1, TCF12, TCF7, TCTN2, TERF2IP, TEX264, TFDP1, TFG, TGFBR2, TGIF2, TGS1, THG1L, THRA, TIMM21, TIMM22, TIMM9, TJP1, TLE5, TM7SF2, TMED5, TMED7, TMEM115, TNFRSF10B, TNKS, TNKS2, TNPO1, TOMM40, TOMM70, TOP1, TP73, TPI1, TPP2, TRAF2, TRAF3, TRAM1, TRAPPC1, TRAPPC2L, TRAPPC6B, TRIB3, TRIM28, TRIM3, TRIM32, TRIM36, TRIM38, TRIM4, TRIM5, TRIP11, TRMT11, TRMU, TSEN54, TSPYL2, TTYH3, TUBA1B, TUBA4A, TUBB, TUBG1, TULP3, TWNK, TYW5, U2AF2, UBA6, UBAC1, UBE2B, UBE2G2, UBE2J1, UBR1, UBTF, UCK2, UFL1, UGDH, UGP2, UHRF1, ULBP1, ULK3, UMPS, UNC5B, UPF1, UPP1, USO1, USP15, USP8, VAMP2, VAPA, VEGFA, VPS26A, VPS37A, VPS37D, VRK2, WARS1, WARS2, WDR19, WDR5, WIPI1, WNT10B, WRAP53, WSB1, WWTR1, XBP1, XPOT, XRN1, XYLT2, YES1, YIPF6, YWHAH, ZFP36, ZFP69B, ZKSCAN4, ZNF180, ZNF184, ZNF222, ZNF25, ZNF250, ZNF274, ZNF324B, ZNF333, ZNF385A, ZNF433, ZNF441, ZNF442, ZNF530, ZNF540, ZNF544, ZNF551, ZNF552, ZNF555, ZNF562, ZNF611, ZNF641, ZNF668, ZNF689, ZNF697, ZNF699, ZNF70, ZNF703, ZNF75D, ZNF77, ZNF791, ZNF792, ZNF793, ZNRF1, ZNRF3, ZRSR2, ZZZ3
